Source: Rummagene, which extracts columns of genes from supplementary tables. Genes are given as human symbols even where the study used another organism, and not in the table's order.

Genes (231): AAR2, ACACA, ACTL6A, ACTN4, AHSA1, AIFM1, AKAP8L, ANKS3, ARHGEF12, ARMC8, ASCC3, ATP5F1A, ATP5F1C, ATXN10, BAG2, BAG5, C1QBP, CACNA1B, CAD, CANX, CCT2, CCT3, CCT4, CCT7, CCT8, CDC73, CDK4, CENPM, CHD4, CKAP5, CLTC, CNOT1, CNOT10, CNOT11, CNOT2, CNOT3, CNOT7, CNOT8, CNOT9, COPB2, COX4I1, COXFA4, CSE1L, DARS1, DDB1, DDX20, DIABLO, DNAJA1, DNAJA2, DNAJA3, DNM1L, DYNC1H1, DYNLL1, EDC4, EEF1A1, EEF1E1, EEF1G, EEF2, EIF3A, EIF3B, EIF3G, EIF3I, EIF4A2, ELOB, EMD, EP300, EPDR1, EPPK1, EPRS1, ERG, FARSA, FASN, FKBP8, FLNA, FLNB, GBF1, GCN1, GET4, GID8, GTF2I, H3-3A, HACD3, HAUS5, HAX1, HDAC1, HELLS, HNRNPC, HNRNPF, HNRNPM, HNRNPR, HSP90AB1, HSPA1B, HSPA2, HSPA4, HSPA4L, HSPA5, HSPA9, HSPD1, HSPH1, IDH3A, IPO5, IQGAP1, IRS4, KARS1, KPNA2, LMNB1, MAEA, MAP1B, MATR3, MLF2, MRPL43, MSH6, MYL6, NEK7, NKRF, NME1, NME2, NPM1, NUCLEOLIN, NUDC, NUP107, NUP133, NUP205, NUP214, NUP93, P4HA1, PABPC1, PAF1, PCBP1, PCBP2, PCNA, PGAM5, PHB2, PI4KA, POLR1C, POLR2A, PPP6C, PRKAA1, PSMD3, PSMF1, PTPN12, RALY, RAN, RANBP10, RANBP2, RANBP9, RANGAP1, RARS1, RAVER1, RBBP7, RBM39, RCN1, RCN2, RMND5A, RPL10, RPL13, RPL13A, RPL18A, RPL23, RPL24, RPL26, RPL27A, RPL28, RPL3, RPL31, RPL35A, RPL36, RPL38, RPL7, RPLP0, RPN1, RPS15, RPS16, RPS17, RPS6, RUVBL1, RUVBL2, SCAF4, SEC13, SEC16A, SFXN1, SLC25A1, SLC25A3, SLC25A5, SLC25A6, SMARCA4, SMC3, SNRNP200, SNRPD1, SNRPD2, SPART, STRAP, STUB1, SUPT5H, SUPT6H, SURF4, TASOR, TCP1, TIMM50, TLE3, TMPO, TRIM28, TRIM68, TUBA1A, TUBA1C, TUBB, TUBB2B, TUBB3, TUT4, UBE2E1, UBE2N, UBL4A, UBR5, USP9X, VDAC1, VDAC2, VIM, VPS13A, WDR26, WNK1, XPO1, XRCC5, XRCC6, YBX1, YPEL5, YWHAB, YWHAE, YWHAG, YWHAQ, YWHAZ, ZNF326
Column: pgen.1007487.s006.xlsx-Sheet1-GENE
Caption: **S1 Table**  Proteins enriched by co-purification with TAP-tagged Bicc1 from T-Rex cells.(XLSX)  Click here for additional data file

Paper: PMC6056059
